Paper: PMC13645819
Gene lists read by software from the paper's tables and supplementary files (Rummagene). Names were converted to human gene symbols, whatever the organism studied; row order is not kept.

Column: supplementary_tables_sbaf177.pdf-2-Gene_Symbol
Genes (13): ANGPT1 ANGPT2 ASCL1 CD163 CLDN5 DCX GAPDH ICAM1 OCLN PECAM1 TBP UBC VEGFA

Column: supplementary_tables_sbaf177.pdf-3-Unnamed_0; supplementary_tables_sbaf177.pdf-4-Unnamed_0; supplementary_tables_sbaf177.pdf-5-Unnamed_0
Genes (9): ANGPT1 ANGPT2 CLDN5 FLT1 OCLN PECAM1 TEK TJP1 VEGFA
